Source: Rummagene, which extracts columns of genes from supplementary tables. Genes are given as human symbols even where the study used another organism, and not in the table's order.

Genes (27): B3GAT1 CCR10 CCR4 CCR5 CCR6 CCR7 CD14 CD19 CD27 CD38 CD4 CD86 CD8A CEACAM8 CXCR3 CXCR5 ENTPD1 ICOS IL3RA IL7R KIT KLRG1 NCAM1 PTGDR2 PTPRC SELPLG TIGIT
Column: mmc1.pdf-0-Marker

Paper: PMC10847473
